Source: Rummagene, which extracts columns of genes from supplementary tables. Genes are given as human symbols even where the study used another organism, and not in the table's order.

Genes (63): AGR2 ANXA8L1 AREG ATP10B CAPN8 CD24 CD44 CDH1 CDH2 CEACAM5 CEACAM6 CST6 DHRS9 ELF3 ERBB3 ESRP1 ESRP2 FERMT1 FGFBP1 FOXQ1 FXYD3 GATA6 GLI1 GLI2 GPR87 GPX2 HMMR KRAS KRT14 KRT15 KRT17 KRT6A KRT6C KRT7 LEMD1 LGALS4 LY6D PAPPA PLS1 S100A2 S100P SACK1A SCEL SDR16C5 SERPINB3 SERPINB4 SHH SLC2A1 SNAI1 SOX2 SPP1 SPRR1B SPRR3 ST6GALNAC1 TFF1 TMEM45B TNS4 TOX3 VGLL1 VIM WNT7A ZEB1 ZEB2
Column: elife-45313-supp1.docx-0-Human_Primers
Caption: were obtained from Sigma Aldrich in the pLKO vector and sequences are listed in **Supplementary file 1**  Human and mouse primer sequences used in the study

Genes (34): AGR2 AREG CAPN8 CKS2 CST6 CTSV DHRS9 ELF3 ERBB3 FERMT1 FGFBP1 FOXQ1 GPX2 KRT14 KRT15 KRT17 KRT6A KRT7 LGALS4 PAPPA S100A2 S100P SACK1A SCEL SDR16C5 SERPINB3 SERPINB4 SLC2A1 SPRR1B SPRR3 ST6GALNAC1 TFF1 TMEM45B TOX3
Column: elife-45313-fig3-data1.xlsx-Sheet1-Unnamed_0
Caption: GLI proteins promote the basal-like phenotype

Genes (44): AGR2 ANXA8L1 AREG ATP10B CAPN8 CEACAM5 CEACAM6 CST6 DHRS9 ELF3 ERBB3 FERMT1 FGFBP1 FOXQ1 FXYD3 GPR87 GPX2 HMMR KRT14 KRT15 KRT17 KRT6A KRT6C KRT7 LEMD1 LGALS4 LY6D PAPPA PLS1 S100A2 S100P SACK1A SCEL SDR16C5 SERPINB3 SERPINB4 SLC2A1 SPRR1B SPRR3 ST6GALNAC1 TFF1 TMEM45B TNS4 TOX3
Column: elife-45313-supp2.docx-0-Gene
Caption: et al., 2015 and Bailey progenitor (Bailey et al., 2016) signatures were used (See **Supplementary file 2**)  Basal-like and classical gene signatures.List of genes associated with the classical and basal-like gene signatures and their expression in the corresponding Moffitt, Collisson and Bailey signatures

Genes (38): AGR2 ANXA8L1 AREG CAPN8 CEACAM5 CEACAM6 CKS2 CST6 CTSV DHRS9 ELF3 ERBB3 FERMT1 FGFBP1 FOXQ1 FXYD3 GLI2 GPX2 HMMR KRT14 KRT15 KRT6C LEMD1 LY6D PAPPA PLS1 S100P SDR16C5 SERPINB3 SERPINB4 SLC2A1 SPP1 ST6GALNAC1 TFF1 TMEM45B TOX3 TSPAN8 TWIST1
Column: elife-45313-fig6-data1.xlsx-Sheet1-Unnamed_1
Caption: GLI2-mediated basal-like subtype switching in response to KRASG12D ablation

Paper: PMC6538376
